Paper: PMC9441828
Source: Rummagene, which extracts columns of genes from supplementary tables. Genes are given as human symbols even where the study used another organism, and not in the table's order.

Column: 41525_2022_Article_324.pdf-10-Unnamed_1
Genes (21): IL10RB CCR3 PIGK ZNF778 THBS3 OAS1 IFNAR2 PSMD2 CCR2 CCR5 DPP9 CRHR1 CCR1 OAS3 CDCP1 LRRC37A2 MAPT CXCR6 AFF3 PDE4A KCNN3
